Source: Rummagene, which extracts columns of genes from supplementary tables. Genes are given as human symbols even where the study used another organism, and not in the table's order.

Genes (12): PABPN1, AFF2, CACNA1A, ATXN3, JPH3, PPP2R2B, FMR1, ATXN1, TBP, ATXN7, ATXN10, CNBP
Column: v1.xml-Table_1-Repeatsequence

Genes (13): ATXN7, ATXN10, PABPN1, PPP2R2B, TBP, JPH3, FXN, CACNA1A, ATXN1, HTT, AFF2, ATXN3, CNBP
Column: v1.xml-Table_1-Diseaserange

Paper: PMC4321794
